Gene lists read by software from the paper's tables and supplementary files (Rummagene). Names were converted to human gene symbols, whatever the organism studied; row order is not kept.

Genes (12): FBN2, COL1A2, COL3A1, COL1A1, TMEM38B, LIN28B, FBN1, COL5A1, ELN, CCN2, TP53, COL5A2
Column: v1.xml-Table_1-Gene

Paper: PMC9169556
